Gene lists read by software from the paper's tables and supplementary files (Rummagene). Names were converted to human gene symbols, whatever the organism studied; row order is not kept.

Genes (7): NCAM1 MYOD1 H2AX SIRT3 TOMM20 VDAC1 CDKN2A
Column: 41514_2025_325_MOESM1_ESM.docx-0-Antibody_Stain

Paper: PMC12894916
